Source: Rummagene, which extracts columns of genes from supplementary tables. Genes are given as human symbols even where the study used another organism, and not in the table's order.

Genes (81): ADH4, ATRIP, AXIN1, BFSP1, BRCA1, BRD8, C12orf43, C2orf66, CAD, CCNB1, CCZ1B, CDC25C, CELSR3, CENPH, CENPK, CHAF1B, CHEK1, CLEC3B, DDAH2, DHX57, DNASE1L3, E2F8, EFTUD2, EME1, EZH2, FAM216A, FASTKD4, GPSM2, H1-5, HEATR5A, JCHAIN, KIF2C, KPNA2, LCN6, LMNB1, LRP11, MCM10, MCM3, MCM6, MED7, MKI67, MRNIP, MYO19, NASP, NR2C1, NRM, NUP205, NUP85, OLFM1, OMG, PARPBP, PCNT, PHF19, POLR3F, PRR3, PSMC3IP, PTTG1, RAD51C, RAD54L, RBM28, RHOT2, RNFT2, SCRT1, SGO1, SLC25A19, SPATA2, SPEF1, SRP68, STAG3, STMN1, STX1A, TRIM45, UBE2S, UTP18, UTP6, WBP2NL, WDR4, XCR1, XPO5, ZBTB35, ZWINT
Column: fonc-10-00340.nxml--Gene_symbol
Caption: genes and the top 100 RFS-associated genes were identified as listed in Tables 1, **2**  The genes most associated with disease-free survival (RFS) of patients with hepatocellular carcinoma determined by GEPIA databaseXPO5PCNTRP11-218F10.3CCNB1AC010761.8BRD8RHOT2MYO19CDC25CGPSM2HIST1H1BSTX1ATRIM45NUP85CENPKLRP11XCR1CLEC3BRAD51CBRCA1PRR3CADMCM6RPL14P3PSMC3IPADH4PTTG1MED7SRP68SNHG20PARPBPCHAF1BRP11-197P3.5CHEK1KPNA2E2F8C2orf66EFTUD2SCRT1RP11-127B20.3WI2-89031B12.1DHX57MKI67LMNB1RP11-709D24.8UBE2SMCM10RPL39P3NRMZNF131LCN6RAD54LSGOL1KIF2COLFM1FAM216ARP5-967N21.11MCM3WBP2NLWDR4SLC25A19NUP205LINC01268STAG3RNFT2C5orf45RP13-516M14.1STMN1RBM28ZWINTEME1PHF19C12orf43DNASE1L3CENPHAP000695.4UTP18CTD-2349P21.9NASPPOLR3FAGAP10PEZH2DDAH2HEATR5ARP11-225B17.2RP5-1074L1.4TBRG4OMGAXIN1NR2C1RP11-932O9.10SPEF1BFSP1ATRIPSPATA2CELSR3CCZ1BJCHAINUTP6RP4-620E11.8

Genes (6): CLEC3B, DNASE1L3, KIF2C, PTTG1, UBE2S, XPO5
Column: Table_3.docx-0-miRNA
Caption: miRNAs of CLEC3B, DNASE1L3, PTTG1, KIF2C, XPO5, and UBE2S using miRNet. As shown in **Table S3**  Click here for additional data file

Paper: PMC7092636
